Paper: PMC10971546
Gene lists read by software from the paper's tables and supplementary files (Rummagene). Names were converted to human gene symbols, whatever the organism studied; row order is not kept.

Column: pgen.1011193.s012.xlsx-Table_D-Unnamed_11
Genes (130): PHF19, DDIT3, PTTG1IP, CASP6, LGMN, SQSTM1, DLL1, DDAH2, JUN, SGPP1, CASP7, MAGED1, RHOB, IER3, SAP18, MGMT, AKT1, BAG5, ASNS, PHLDA3, SNX6, PLK2, ACKR3, UBE2B, NUAK2, RETREG1, CKB, GRINA, SMPD1, NUAK1, TRIB3, PERP, PMAIP1, ACAA2, PINK1, ZFP36, CDKN2AIP, HMGN5, SAV1, TP53INP1, PDPN, GRN, RB1, MAP3K10, PLS3, ANXA4, AHI1, ZFAND6, ZMYND11, SLC25A4, B4GALT1, BCL10, DAP, GLS2, COMMD3, PCSK9, MDM2, BIK, LIF, PRMT2, BTG1, BBC3, ACVR1, DTX4, PDCD4, MYO6, SERINC3, MORF4L2, RHBDD1, CTSD, ATF5, CHAC1, PLSCR3, APBB1, RPL10, HIP1, APP, CEBPB, DDIT4, BMPR1A, NEUROD1, BNIP3, HIP1R, COA8, CSK, PIM2, GSKIP, CLU, PSEN2, PRKD2, SLC35F6, CDKN1A, BAG3, ERO1A, MTCH1, CAPN10, RGCC, CDKN1B, TGFBR1, HPN, PRAMEF12, KRT18, CDKN2A, PRLR, PDK4, VEGFB, CHST11, RNF122, RTKN, CASP2, CLDN7, GFER, P2RX4, IFT57, NFKBIZ, BNIP3L, CLIP3, PPM1D, NCKAP1L, FAM162A, NCK2, LGALS1, RFFL, PIK3R3, MAPK8IP2, TXNDC12, BEX3, APAF1, BMI1, TMEM109
